Paper: PMC11471606 (part 1 of 2)
Source: Rummagene, which extracts columns of genes from supplementary tables. Genes are given as human symbols even where the study used another organism, and not in the table's order.

Column: main.nxml--Antibody
Genes (17): CCR4, CCR6, CCR7, CD14, CD163, CD19, CD38, CD4, CD8A, CXCR3, CXCR5, IL10, IL7R, MRC1, NCAM1, PTPRC, TNF

Column: mmc1.pdf-0-CD79B
Genes (7): CD4, CD8A, CD8B, IL10, JCHAIN, MS4A1, NKG7

Column: mmc1.pdf-3-Unnamed_1
Genes (7): APOC1, APOE, FCN1, TNF, TNFAIP3, TNFRSF1B, TNIP1

Column: mmc1.pdf-3-CD79A
Genes (8): CD14, CD68, FCGR3A, KRT15, KRT17, KRT19, MS4A1, S100A8

Column: mmc2.xlsx-Activated_CD4_T-Unnamed_0
Genes (898): A2M, ABCG1, ABHD17A, ABI1, ABT1, ACAA1, ACOT9, ACP1, ACTN4, ADAM19, ADAR, ADI1, ADSL, AGPAT5, AKIRIN2, ALOX5AP, ALYREF, AMD1, ANKRD39, ANP32A, ANP32E, ANXA2, ANXA5, ANXA6, ANXA7, AP2M1, AP2S1, APH1A, APOBEC3C, APOBEC3H, ARAP2, AREG, ARF1, ARF3, ARF5, ARHGDIA, ARHGEF6, ARID5A, ARID5B, ARIH1, ARL4A, ARL6IP1, ARLN, ARPC4, ARPC5, ARPC5L, ARPP19, ARRB2, ARRDC2, ATF3, ATF4, ATG2A, ATP1B3, ATP5F1B, ATP5MC3, ATP5MF, ATP5PD, ATP6AP2, ATP6V0B, ATP6V0C, ATP6V1C2, ATP6V1F, ATXN1, AURKAIP1, B4GALT1, BAG1, BAX, BAZ2A, BCAP31, BCL2L11, BCL7B, BHLHE40, BICDL1, BLOC1S1, BLOC1S2, BLOC1S6, BNIP2, BNIP3L, BRD1, BRI3, BRK1, BST2, BTG3, BUB3, C12orf75, C19orf53, C1orf162, CACYBP, CALM3, CANX, CAP1, CAPN1, CAPN12, CAPNS1, CAPZA2, CASP4, CASP8, CBLB, CCDC12, CCDC167, CCDC51, CCL5, CCNDBP1, CCNH, CCT3, CCT5, CCT6A, CCT8, CCZ1, CD28, CD2BP2, CD38, CD4, CD5, CD53, CD55, CD59, CD63, CD74, CD81, CD96, CDC25B, CDC37, CDCA7, CDK2AP2, CDKN1A, CDKN1B, CDS2, CEBPB, CEBPZ, CEMIP2, CENPM, CHMP1B, CHMP2A, CHMP5, CHST11, CIAO2B, CIMIP2A, CKLF, CLDND1, CLEC2B, CLEC2D, CLIC1, CLIC3, CLNS1A, CLPP, CLTA, CLTB, CMC2, CMTM6, CMTM7, CNIH1, CNN2, CNOT1, CNOT6L, CNP, COA1, COMMD7, COMT, COPA, COPB1, COPE, COPS3, COPZ1, COX5A, CPNE1, CPNE7, CREM, CRTC3, CSGALNACT2, CSK, CSNK2B, CSRNP1, CST7, CSTB, CTBS, CTDNEP1, CTLA4, CTSB, CTSC, CTSD, CTSS, CTSW, CUL3, CXCR3, CXCR4, CXCR6, CYB5B, CYCS, CYRIB, CYTIP, DBF4, DBI, DBNL, DCP2, DCTN3, DCTN6, DCUN1D5, DCXR, DDA1, DDIT3, DDIT4, DDOST, DDRGK1, DDT, DDTL, DDX27, DEAF1, DEK, DENND4C, DGUOK, DIAPH1, DLEC1, DNAJA2, DNAJB1, DNAJB6, DNAJC15, DNAJC8, DNPH1, DOCK10, DOCK2, DOK2, DPH1, DPY30, DR1, DRAP1, DUSP11, DUSP2, DUSP4, DUSP5, DYNLRB1, DYNLT1, EAPP, EBPL, ECH1, EEF1E1, EFHD2, EGR1, EID1, EIF1AY, EIF3I, EIF4E2, EIF6, ELF1, ELOC, ELOVL5, EMB, EMC3, EMC7, EMD, EML4, ENOSF1, ENSA, ENY2, EPS15, EPSTI1, ERH, ERN1, ERO1A, ERP44, ETFA, ETHE1, ETV3, EVI2A, EWSR1, EZR, F2R, FAM177A1, FAS, FBXL18, FBXO7, FDFT1, FERMT3, FGFR1OP2, FHIP2A, FIBP, FIS1, FKBP1A, FKBP5, FKBP8, FLNA, FMNL1, FOS, FOSB, FOSL2, FRMD4B, FSCN3, FURIN, FYN, G3BP2, GABARAPL1, GABPB1, GADD45A, GADD45B, GADD45G, GATC, GBP1, GBP2, GBP5, GCC1, GDE1, GGT1, GHITM, GID8, GIMAP1, GLIPR1, GLIPR2, GLRX5, GNA13, GNA15, GNB1, GNB2, GNG2, GNG5, GPR171, GPR183, GPRIN3, GPX1, GRB2, GSPT1, GSTO1, GTF2A2, GTF2B, GTF3C6, GYPC, GZMA, GZMK, GZMM, H1-10, H1-2, H2AJ, H2AZ2, H3-3A, H4C3, HADHB, HAPLN3, HAVCR2, HBS1L, HCLS1, HDAC1, HDIP1, HEATR1, HELZ, HERC1, HERPUD1, HIF1A, HIGD2A, HM13, HMGB2, HMGN2, HNRNPA3, HNRNPR, HNRNPUL1, HPRT1, HSBP1, HSD17B10, HSPA9, HSPD1, HSPE1, IAH1, ICOS, ID2, IDH2, IDH3G, IER3IP1, IER5, IFI16, IFI27L2, IFI6, IFRD1, IFT20, IFT25, IL2RB, IL2RG, IL6ST, ILF2, INPP5D, INTS6, IQGAP1, IQGAP2, IRF2BP2, IRS2, ISCA1, ISG15, ISYNA1, ITGA4, ITGAE, ITGB1, ITM2A, ITPKB, JAK1, JAK3, JOSD1, JPT1, KCNAB2, KDM5B, KDM6B, KIF5B, KLF10, KLF9, KLRB1, KRAS, KRR1, KRT10, LAMP1, LAMTOR1, LAMTOR2, LAMTOR5, LAPTM4A, LBR, LGALS1, LGALS3, LIMS1, LITAF, LMAN1, LMAN2, LMNA, LMOD3, LPIN2, LPXN, LRRC8C, LSM1, LSM2, LSM3, LSM7, LSP1, LYPLA1, LYST, MACROH2A1, MAD2L1, MAF, MAF1, MAGOH, MAL, MAP1LC3B, MAP2K2, MAP3K12, MAP3K8, MAPK8IP3, MAPRE1, MBD2, MCRIP1, MCUB, MDH1, MDH2, MECP2, MICOS10, MIDN, MIEN1, MIER1, MLF2, MMACHC, MOB1A, MOB4, MPC2, MPG, MRFAP1, MRPL10, MRPL28, MRPL47, MRPL51, MRPL54, MRPS24, MRPS6, MRPS7, MSN, MT1E, MT2A, MTCH2, MTERF4, MTHFD2, MTPN, MVP, MXD4, MYADM, MYDGF, MYH9, MYLIP, MYO1G, N4BP2L1, NAA50, NAF1, NAMPT, NAP1L4, NASP, NBEAL1, NDUFA10, NDUFA12, NDUFB11, NDUFB2, NDUFB3, NDUFB5, NDUFB8, NDUFC2, NDUFS3, NDUFS6, NDUFV2, NEU1, NFE2L2, NFIL3, NFKBIZ, NIBAN1, NME1, NONO, NOP10, NPDC1, NPRL3, NR1D2, NR4A2, NRBF2, NSD3, NSMCE3, NTAN1, NUDCD2, NUDT1, NUDT21, NUDT5, NUFIP2, NUSAP1, NUTF2, OCIAD2, OGA, OGDH, OGT, OPTN, OSBPL8, OSTC, OSTF1, OVCA2, P2RY10, P4HB, PABPN1, PAIP2, PAK2, PAPOLA, PARP1, PCF11, PCIF1, PCLAF, PDCD1, PDCL3, PDE3B, PDE4B, PDE4D, PDGFRB, PDIA6, PDXDC1, PDXK, PEF1, PELI1, PFDN2, PFKFB3, PFKP, PGK1, PHF11, PHF19, PHPT1, PIH1D1, PIK3R1, PIM3, PIN1, PKM, PLAAT3, PLAAT4, PLGRKT, PLIN2, PLSCR1, PMAIP1, PMF1, POLE4, POLR1D, POLR2G, POLR2J, POLR3E, POMP, PPM1G, PPP1CA, PPP1CB, PPP1CC, PPP1R15A, PPP1R15B, PPP1R18, PPP1R7, PPP2CA, PPP2R1A, PPP4C, PPP4R2, PPT1, PRDM1, PRDX1, PRDX2, PRDX3, PRDX5, PRDX6, PRELID1, PRELID3B, PREX1, PRKAR1A, PRKCB, PRKDC, PRKX, PRMT1, PRMT2, PRPF40A, PSMA1, PSMA2, PSMA3, PSMA4, PSMA5, PSMA6, PSMB10, PSMB2, PSMB3, PSMB4, PSMB6, PSMB8, PSMC4, PSMC5, PSMD11, PSMD13, PSMD4, PSMD7, PSMD8, PSMD9, PSME2, PSMG2, PTBP3, PTGER4, PTMS, PTP4A1, PTPMT1, PTPN22, PTPRJ, PTRHD1, PTTG1, PVRIG, PXN, PYCARD, RAB11A, RAB11B, RAB11FIP1, RAB27A, RAB3A, RAB5C, RAB5IF, RAB7A, RAB8A, RABAC1, RABGAP1L, RAC1, RAD21, RAD23B, RAD9A, RALA, RALY, RAP2B, RAPGEF6, RASGEF1B, RBBP4, RBM17, RBM38, RBM8A, RBPJ, REEP5, REL, RER1, REXO2, RGCC, RGL4, RGS1, RGS10, RGS16, RHEB, RHOB, RHOG, RICTOR, RILPL2, RIOK3, RIPOR2, RNASEH2C, RNF149, RNF166, RNF167, RNF19A, RNF7, RNPEPL1, RO60, RPA3, RPN1, RPN2, RPS19BP1, RPS27L, RTF1, RTF2, RUVBL1, SAMSN1, SBDS, SCAMP2, SCAND1, SCP2, SDCBP, SDHC, SEC11A, SEC11C, SEC61A2, SELENOK, SELENOM, SELENOT, SELL, SELPLG, SEM1, SERINC1, SERPINB1, SERTAD1, SF3B1, SF3B4, SF3B5, SF3B6, SFT2D1, SFXN1, SH2D1A, SH2D2A, SH3GLB1, SH3KBP1, SHMT2, SIAH2, SIRAL2, SKA2, SKAP1, SLA2, SLC25A5, SLC29A4, SLC3A2, SLC66A2, SLC75A1, SLC7A5, SLX1B, SMAD7, SMAP2, SMARCB1, SMC3, SMC4, SMCHD1, SMPD4, SNRNP200, SNRPB2, SNRPC, SNRPD1, SNRPD3, SNRPF, SNRPG, SNX6, SNX9, SOCS3, SOD2, SP140, SPAG7, SPCS2, SPCS3, SPOCK2, SPPL2A, SPTBN1, SQOR, SRA1, SRI, SRP9, SRSF9, SS18L2, SSBP1, SSBP4, SSNA1, SSR3, STAG3, STAT3, STING1, STK17A, STMN1, STMP1, STOM, STOML2, STRAP, STX11, SUMO1, SUMO3, SUPT5H, SURF4, SYAP1, SYNC, SYTL2, SYVN1, TACC3, TADA3, TAF9, TAGAP, TALDO1, TAMALIN, TAP1, TBC1D15, TBCB, TC2N, TCEA1, TECR, TENT5C, TEX264, TGOLN2, THADA, THOC7, THRAP3, TIMM13, TIMP1, TKT, TLE4, TLK1, TLN1, TMBIM4, TMCO1, TMEM14B, TMEM14C, TMEM167A, TMEM179B, TMEM238, TMEM248, TMEM256, TMEM50A, TMEM59, TMEM97, TMEM9B, TNFRSF1B, TNIP2, TOX4, TP53INP1, TPI1, TPM4, TRA2B, TRABD, TRAF3IP3, TRAPPC1, TRIM59, TRMT10C, TSC22D2, TSPO, TSPYL1, TUBB4B, TUFM, TWF2, TXN, TXN2, TXNDC12, TXNDC17, TXNL1, TYMP, U2AF1, UBA6, UBE2B, UBE2E3, UBE2K, UBE2L6, UBE2M, UBE2N, UBE2V1, UCP2, UFC1, UFD1, UHRF2, UQCRC2, USF2, USP36, VAMP5, VAPA, VBP1, VDAC1, VDAC2, VDAC3, VPS28, WASF2, WDFY1, WDR1, WDR38, WDR83OS, WHAMM, WIPF1, XRCC5, XRN2, YARS1, YWHAE, YWHAH, YWHAQ, ZBTB1, ZBTB10, ZBTB20, ZC3H15, ZEB2, ZFAND2A, ZMAT2, ZNF292, ZNF331, ZNHIT1, ZNRF1

Column: mmc2.xlsx-Activated_CD8_T-Unnamed_0
Genes (853): A2M, ABCG1, ABRACL, ABT1, ACOT7, ACP1, ACP5, ACTN4, ACTR2, ADA, ADAM19, ADGRE5, ADGRG1, AIF1, AKIRIN2, AKR1B1, AKR7A2, ALOX5AP, ALYREF, AMD1, ANP32A, ANP32B, ANP32E, ANXA2, ANXA5, ANXA6, ANXA7, AP2M1, AP2S1, APH1A, APOBEC3H, ARF1, ARF3, ARF5, ARHGDIA, ARHGEF6, ARIH1, ARL4A, ARLN, ARPC1B, ARPC5, ARPP19, ARRB2, ARRDC2, ATAD2, ATF3, ATF4, ATG2A, ATM, ATP5F1B, ATP5MC3, ATP5MF, ATP5PF, ATP5PO, ATP6V0B, ATP6V0C, ATP6V1C2, ATP6V1F, ATP8A1, ATXN1, BAX, BCAS4, BCL2L11, BCL7B, BHLHE40, BICDL1, BIRC2, BLOC1S1, BNIP2, BNIP3L, BRK1, BST2, BTG2, BTG3, BUB3, C19orf53, C1orf21, CACYBP, CALCOCO2, CALM3, CAMK4, CAMTA1, CAP1, CAPG, CAPN1, CAPN12, CAPNS1, CAPZB, CASP4, CBLB, CBX3, CBX4, CBX5, CCDC167, CCDC51, CCL3, CCL3L1, CCL4L2, CCNA2, CCT5, CCT6A, CCT8, CD160, CD2, CD27, CD28, CD2BP2, CD38, CD3D, CD3G, CD55, CD59, CD63, CD83, CD84, CD8A, CD8B, CD96, CDKN1B, CDS2, CEBPB, CEBPD, CENPM, CENPX, CFAP20, CHMP1B, CHMP2A, CHST11, CIAO2B, CIMIP2A, CITED2, CKLF, CKS1B, CKS2, CLDND1, CLEC2B, CLEC2D, CLIC3, CLNS1A, CLPP, CLTA, CLTB, CMTM6, CMTM7, CNN2, CNOT6L, CNP, COA1, COMMD1, COMMD7, COMT, COPE, COPS3, COPZ1, COTL1, COX7A2L, COX8A, CPNE7, CRELD2, CRIPT, CSNK2B, CSRNP1, CSTB, CTDNEP1, CTLA4, CTSC, CTSD, CUL3, CXCR6, CYLD, CYTIP, DBF4, DBI, DBNL, DCP2, DCTN3, DCTN6, DCUN1D5, DDIT3, DDIT4, DDOST, DDRGK1, DDT, DDTL, DEGS2, DEK, DENND4C, DGCR6L, DGUOK, DIAPH1, DIPK2A, DNAJA1, DNAJA2, DNAJC8, DNPH1, DOCK2, DOCK5, DRAP1, DTYMK, DUSP10, DUSP11, DUSP16, DUSP2, DUSP4, DUT, DYNLRB1, DYNLT1, EAPP, EHD4, EID1, EIF1AY, EIF3I, EIF4A3, EIF4E2, EIF6, ELF1, ELL2, ELOVL5, EMB, EMC7, EMD, EML4, ENC1, ENO1, ENOSF1, EPB41, EPS15, EPSTI1, ERN1, ERO1A, ERP44, ETFA, ETFB, ETFRF1, EVI2B, EWSR1, EZH2, EZR, FBXL18, FDPS, FERMT3, FGFBP2, FGFR1OP2, FHIP2A, FIBP, FIS1, FKBP1A, FKBP5, FKBP8, FOS, FOSB, FSCN3, G3BP2, GABARAP, GADD45A, GADD45B, GALNT2, GATC, GBP1, GBP2, GBP5, GCC1, GFI1, GFUS, GGA2, GGT1, GHITM, GIMAP1, GIMAP4, GIMAP7, GLIPR1, GLIPR2, GLRX5, GNB2, GNG5, GNLY, GOLGA7, GPR171, GPRIN3, GPSM3, GSPT1, GSTO1, GTF2B, GTF3C6, GXYLT1, GYG1, GYPC, GZMB, GZMK, H1-10, H1-2, H2AC20, H2AJ, H2AX, H2AZ2, HAVCR2, HCLS1, HDAC1, HDIP1, HELLS, HELZ, HERC1, HERPUD1, HIF1A, HIGD2A, HIPK1, HMGA1, HMGB2, HMGN1, HMGN2, HNRNPA1L3, HNRNPA3, HNRNPR, HP1BP3, HPRT1, HSD17B10, HSPD1, IAH1, ICAM2, ICOS, IDH2, IDH3G, IDI1, IER5, IER5L, IFI16, IFI27L1, IFI27L2, IFI6, IFIT2, IFNG, IFRD1, IFT25, IL2RG, IL6ST, IL7R, ILF2, IRF4, ISCU, ISG15, ISG20, ISYNA1, ITGA1, ITGA4, ITGAE, ITGAM, ITK, ITM2C, ITPRIP, JAK3, JAML, JMJD6, JPT1, JTB, KANSL2, KBTBD2, KCNAB2, KCTD9, KDM6B, KHSRP, KLF10, KLF9, KLRB1, KLRC2, KLRC3, KLRG1, KLRK1, KRAS, KRR1, KRT10, LAG3, LAIR2, LAMP2, LAMTOR1, LAMTOR5, LAT, LBR, LCK, LDHB, LEPROTL1, LGALS1, LGALS3, LIMS1, LMAN1, LMAN2, LMNA, LMO4, LMOD3, LPIN2, LPXN, LRRC8C, LSM2, LSM3, LSM4, LSM5, LY6E, LYST, MACROH2A1, MAD2L1, MAF1, MAGOH, MAP2K2, MAP3K12, MAPRE1, MARCKSL1, MAT2A, MAZ, MCM5, MCM7, MCUB, MDH1, MDH2, MEAF6, MED23, METRNL, METTL9, MICOS10, MIDEAS, MIDN, MIF4GD, MKI67, MLF2, MMACHC, MOB4, MPC1, MPC2, MPG, MRFAP1, MRPL10, MRPL11, MRPL28, MRPL34, MRPL47, MRPL51, MRPL54, MRPS15, MRPS24, MRPS6, MRPS7, MSN, MT1F, MT2A, MTERF4, MTPN, MYADM, MYBL1, MYH9, MYLIP, MYO19, MYO1F, MZT2A, N4BP2L1, NAA50, NAMPT, NAP1L4, NASP, NBEAL1, NCK1, NCOR2, NDUFA10, NDUFA12, NDUFA13, NDUFB11, NDUFB5, NDUFB8, NDUFS3, NDUFS5, NDUFS6, NDUFV2, NEDD8, NEDD9, NEU1, NFKBIA, NIBAN1, NME1, NOCT, NOP10, NOP58, NPRL3, NR1D2, NR4A2, NR4A3, NRBF2, NUDCD2, NUDT1, NUDT21, NUDT5, NUFIP2, NUSAP1, NUTF2, NXF1, NXT1, OASL, OAT, OCIAD2, OPTN, OSER1, OSTC, OSTF1, OXNAD1, P2RY10, P4HB, PABPN1, PAG1, PARD6G, PARK7, PARP1, PCBP1, PCIF1, PCLAF, PCMT1, PCNP, PDCD1, PDCL3, PDE3B, PDE4D, PDGFRB, PDIA6, PEBP1, PEF1, PELI1, PFDN2, PGK1, PHB2, PHF19, PIK3IP1, PIK3R1, PIM3, PKM, PLAAT3, PLAAT4, PLAC8, PLEKHA2, PLEKHJ1, PLGRKT, PLIN2, PLP2, PLSCR1, PMAIP1, PMF1, POLD4, POLE4, POLR1D, POLR2A, POLR2E, POLR2G, POLR2J, POMP, PPA1, PPHLN1, PPIH, PPM1G, PPP1CA, PPP1CB, PPP1R14B, PPP1R15A, PPP1R15B, PPP1R18, PPP2CA, PPP2R1A, PPP4C, PPT1, PRDM1, PRDX1, PRDX2, PRDX3, PRDX5, PRDX6, PRELID3B, PREX1, PRICKLE3, PRKDC, PRMT1, PRPF40A, PRR29, PSMA1, PSMA2, PSMA3, PSMA4, PSMA5, PSMA6, PSMB10, PSMB2, PSMB3, PSMB4, PSMB6, PSMB8, PSMC4, PSMC5, PSMD13, PSMD7, PSMD8, PSMD9, PSME2, PSME4, PSMF1, PSMG2, PTBP3, PTGER4, PTMS, PTPN12, PTPN22, PTPRE, PTPRJ, PTRHD1, PTTG1, PUF60, PVRIG, PYCARD, PZP, RAB11A, RAB11B, RAB27A, RAB5C, RAB5IF, RAB8A, RABAC1, RAD21, RAD23B, RAD9A, RALA, RALY, RANBP1, RAPGEF6, RASGEF1B, RBM8A, RBPJ, RBX1, REEP5, RER1, RGCC, RGL4, RGS1, RGS10, RGS2, RHEB, RHOG, RICTOR, RIPOR2, RNASEH2C, RNF167, RNF19A, RNF7, RPA3, RPAIN, RPS19BP1, RPS27L, RTF2, RTRAF, S100A11, S1PR5, SAMD1, SAMD3, SAMSN1, SATB1, SBDS, SCP2, SDCBP, SDHC, SEC11A, SELENOK, SELL, SELPLG, SEM1, SEPTIN6, SEPTIN9, SERINC3, SERPINB1, SERPINB9, SERTAD1, SERTAD3, SF3B1, SF3B5, SF3B6, SFXN1, SH2D1A, SH2D2A, SH3BP1, SHISA5, SIK1, SIK3, SIRAL2, SIT1, SIVA1, SKA2, SKAP1, SKI, SKIL, SLA2, SLC25A5, SLC29A4, SLC38A1, SLC38A2, SLC66A2, SLC7A5, SMAD7, SMARCB1, SMARCE1, SMC3, SMC4, SMC6, SMCHD1, SNF8, SNRNP200, SNRNP25, SNRPB, SNRPB2, SNRPC, SNRPD1, SNRPD3, SNRPE, SNRPF, SNX9, SP140, SPAG7, SPCS2, SPCS3, SPON2, SPTBN1, SPTY2D1, SRI, SRP9, SRSF9, SS18L2, SSBP1, SSNA1, SSR3, STAG2, STAG3, STAT3, STIP1, STK16, STMN1, STMP1, STOML2, STRAP, SUMO1, SUMO3, SURF4, SYNC, SYNGR1, SYNJ2, SYVN1, TACC3, TADA3, TAF9, TALDO1, TAP1, TBCB, TBL1XR1, TBX21, TC2N, TCEA1, TCF7, TENT4B, TENT5A, TENT5C, TERF2IP, TESC, TEX264, THEMIS, THOC7, THRAP3, TIMD4, TIMM13, TIPARP, TKT, TLE4, TLK1, TMEM106C, TMEM14B, TMEM14C, TMEM167A, TMEM256, TMEM50A, TMEM59, TMEM63A, TMPO, TNF, TNFAIP3, TNFRSF1B, TNRC18, TOB2, TOX4, TP53INP1, TPI1, TPM4, TPX2, TRA2B, TRAF3IP3, TRAPPC1, TRAPPC5, TRIM59, TSC22D2, TSPO, TUBA1C, TUBB4B, TUFM, TWF2, TXN, TXN2, TXNDC12, TXNL1, TYMS, TYROBP, UBA6, UBALD2, UBE2B, UBE2D2, UBE2I, UBE2K, UBE2L6, UBE2M, UBE2N, UBE2S, UBXN1, UBXN4, UCP2, UFD1, UGCG, UHRF2, UQCRC2, UQCRH, USP36, VAMP5, VDAC1, VDAC3, VKORC1, VMP1, VPS28, VPS29, WDR1, WDR47, WDR54, WDR83OS, WIPF1, XRCC5, XRCC6, YARS1, YBX3, YPEL5, YWHAB, YWHAE, YWHAH, ZBTB1, ZBTB10, ZBTB20, ZC3H12A, ZEB2, ZFAND5, ZMAT2, ZNF683, ZNHIT3

Column: mmc2.xlsx-B_cell-Unnamed_0
Genes (440): ABCG1, ADGRE5, AFF1, AHI1, AHNAK, AKIRIN1, AKIRIN2, ALG13, AMD1, AREG, ARHGAP24, ARHGDIA, ARID4B, ARID5A, ARIH1, ARL4A, ARL4C, ARL6IP1, ARRDC2, ASXL1, ATF4, ATF7IP, ATF7IP2, ATP1B3, ATP2B1, ATXN7L3B, B9D2, BACH1, BCAS2, BCL2, BCL2A1, BCL2L11, BCL9L, BCLAF1, BHLHE40, BIRC2, BNIP3L, BRAF, BRD2, BRI3, BTG2, BUD31, BZW1, C12orf57, C1orf162, C1orf74, CCDC59, CCDC6, CCNK, CCNT1, CCR7, CD180, CD22, CD44, CD55, CD63, CD69, CD79B, CD83, CDC42SE2, CDKN1A, CDV3, CEBPG, CEBPZ, CEMIP2, CENPC, CFAP20, CFLAR, CHD1, CHIC2, CHMP1B, CHPT1, CHRAC1, CIB1, CIITA, CIMIP2A, CIRSR, CKS2, CLK1, CMTM6, CNOT6L, COPS2, COX17, CREBRF, CREM, CRIP1, CSRNP1, CWC15, CWC25, CXCR5, CYB561A3, CYCS, CYLD, CYTH1, CYTIP, DBF4, DDIT3, DDIT4, DDX21, DDX3Y, DDX47, DENND4A, DENND4C, DIPK1B, DNAJA1, DNAJB1, DNAJB6, DNAJB9, DNTTIP2, DUSP10, DUSP2, DYNLL2, EBF1, EFHD2, EHMT1, EIF1B, EIF2S2, EIF4A3, ELF1, ELF2, ELL2, ELOC, EMC3, EML4, EPC1, EPSTI1, ETF1, EZH2, EZR, FAM133B, FAM76B, FCMR, FCRL2, FCRL5, FCRLA, FGD2, FUBP1, FXR1, FXYD5, G3BP2, GABPB1, GADD45B, GAPT, GCC2, GNG2, GOLGB1, GPBP1, GPR183, GTF2A2, GTF2B, H1-2, H1-3, H1-4, H2AC19, H2AX, HAPSTR1, HAUS3, HBP1, HEBP2, HECA, HERPUD2, HES1, HIF1A, HIPK1, HMGB2, HMGCS1, HMGN2, HNRNPH3, HNRNPUL1, HSP90B1, HSPA5, HVCN1, IDI1, IDS, IER5, IFITM1, IFRD1, INSIG1, INTS6, IRF1, IRF2BP2, IRF4, IRF9, IRS2, IST1, JMJD1C, JMY, JOSD1, KAT6A, KBTBD2, KDM2A, KDM6B, KLF10, KLF4, KRAS, LDLRAD4, LEPROTL1, LMNA, LMOD3, LY9, MANBA, MAP1LC3B, MAP3K8, MAPK1IP1L, MAPK8IP3, MARCHF1, MARCKS, MCMDC2, MED10, MED13L, MED30, MIDN, MIER1, MKNK2, MOB3A, MPC2, MPV17L2, MRPL47, MRPL54, MTMR6, MYADM, MYLIP, NAF1, NAMPT, NASP, NBEAL1, NEU1, NFKB1, NFKBIA, NFKBIZ, NGRN, NINJ1, NOP58, NR4A1, NR4A2, NR4A3, NRBF2, NRIP1, NSMCE3, NUFIP2, NUP58, NXT1, OPTN, OSER1, PAFAH1B1, PCDH9, PCGF5, PCIF1, PCNA, PCSK7, PDE4B, PDGFRB, PELI1, PHACTR1, PHF20, PHF3, PIK3CA, PIK3IP1, PIM2, PIM3, PMAIP1, POLR1F, POLR2A, POMP, POU2F2, PPP1R15A, PPP1R15B, PPP4R3A, PRDM2, PRKAR1A, PRKCB, PRR7, PRXL2C, PTCD1, PTP4A1, PTPN1, PTPN11, PTPN6, PWP1, RAB11FIP1, RAB21, RAB2A, RAB3A, RAB8B, RANBP2, RAP1B, RAP2C, RARA, RASGEF1B, RBBP6, RBM27, RBM38, RBM8A, RCN2, RELB, RGCC, RGPD5, RGS1, RGS11, RGS16, RGS2, RGS21, RHOB, RHOH, RIPOR2, RLF, RNF138, RNF145, RNF19A, RNMT, RPGR, RPS26, RSBN1, RSRC2, RYBP, S100A10, S1PR1, S1PR4, SBDS, SDCBP, SECISBP2L, SELENOK, SELENOT, SERPINB9, SERTAD1, SGK1, SIK1, SIK3, SIPA1L1, SIRT1, SIVA1, SKIL, SLC25A33, SLC38A2, SLC3A2, SLU7, SMAD7, SMARCA5, SMDT1, SMPD4, SNN, SNRPA1, SNRPG, SNW1, SNX9, SOCS1, SOCS3, SOD2, SPAG9, SPTY2D1, SQLE, SQSTM1, SREK1, SRGN, SRPRA, SRSF10, SS18L2, ST8SIA4, STAG3, STAT1, STAT3, STIM2, STK17A, STX7, SYNGR2, SYVN1, TACC1, TAGAP, TAGLN2, TAMALIN, TANK, TBC1D10C, TENT5C, TFAM, TGIF1, TGS1, TIPARP, TKFC, TLE1, TLE4, TLR10, TMED10, TMEM123, TMEM238, TMF1, TNFAIP3, TNRC18, TOB1, TOMM20, TP53INP1, TPI1, TRA2A, TRA2B, TRAF3IP3, TRDMT1, TRIM38, TRMT10C, TSC22D2, TUBA1A, TUBA1C, TUBA4A, TUBB4B, U2SURP, UBALD2, UBE2A, UBE2S, UFC1, UGCG, USP12, USP16, USP7, VCPKMT, VDAC2, VMP1, VPREB3, WARS1, WBP11, WDR38, WDR74, WHAMM, WTAP, YBX3, YPEL5, YTHDC1, YWHAH, ZBTB1, ZBTB10, ZBTB21, ZC3H15, ZC3H7A, ZEB1, ZFAND5, ZFP36, ZFP91, ZNF165, ZNF24, ZNF326, ZNF331, ZNF451, ZNF644

Column: mmc2.xlsx-IL10_T-Unnamed_0
Genes (1560): A2M, ABCF1, ABCG1, ABHD17A, ABHD17B, ABL1, ABLIM1, ABT1, ACAA1, ACIN1, ACOT1, ACOT9, ACP1, ACP5, ACTN4, ACTR2, ADAM17, ADAM28, ADAR, ADD1, ADGRE5, ADRB2, AGL, AGO2, AHR, AIMP1, AKAP11, AKIRIN2, AKR1B1, AKT2, ALAD, ALG13, ALYREF, AMIGO1, ANKRD13A, ANKRD17, ANKRD28, ANKRD39, ANP32A, ANXA1, ANXA5, ANXA7, AP2S1, AP3S1, APH1A, API5, APMAP, APOA1, APOBEC3C, APOBEC3H, APOL6, ARF3, ARF4, ARF5, ARHGAP1, ARHGAP27, ARHGEF37, ARID4A, ARID4B, ARID5B, ARL15, ARL4A, ARL5A, ARL6IP1, ARL8A, ARL8B, ARPC4, ARPC5L, ARPP19, ARRB2, ATF2, ATF3, ATG2A, ATG2B, ATP11B, ATP1B3, ATP2B4, ATP5F1A, ATP5F1B, ATP5IF1, ATP5MC1, ATP5MC3, ATP5MF, ATP5PD, ATP5PF, ATP5PO, ATP6AP1, ATP6AP2, ATP6V0B, ATP6V0C, ATP6V0D1, ATP6V0E1, ATP6V1C2, ATP6V1F, ATP6V1G1, ATP8A1, ATPSCKMT, ATRAID, ATXN1, AURKAIP1, AUTS2, AXIN1, B4GALT1, BABAM1, BACC1, BACH1, BATF, BAX, BAZ2A, BBLN, BCAP31, BCAS2, BCAS4, BCL2L11, BCL3, BCL7B, BCLAF1, BCOR, BCR, BECN1, BFAR, BHLHE40, BICDL1, BIN1, BLOC1S1, BLOC1S2, BLOC1S6, BLTP2, BMS1, BNIP3L, BRD7, BRI3, BRK1, BROX, BTG3, BUD31, BZW1, C11orf58, C11orf71, C11orf98, C12orf75, C15orf40, C18orf32, C19orf38, C19orf53, C1QBP, C8orf76, C9orf40, C9orf78, CACYBP, CADM1, CALM2, CALM3, CAMK4, CAMTA1, CAP1, CAPN1, CAPN12, CAPNS1, CAPRIN1, CAPZA2, CARD16, CARHSP1, CASK, CASP3, CASP4, CASP8, CAV1, CBLB, CBX3, CBX4, CCDC12, CCDC167, CCDC186, CCDC32, CCDC69, CCDC97, CCL3, CCL3L1, CCL4, CCNA2, CCNH, CCNT2, CCNY, CCRL2, CCT3, CCT8, CD164, CD226, CD247, CD27, CD28, CD2BP2, CD38, CD4, CD55, CD58, CD59, CD63, CD69, CD74, CD81, CD84, CD86, CD96, CDC123, CDC40, CDC42EP3, CDC42SE2, CDC50A, CDC6, CDIPT, CDK2AP2, CDKN1B, CDS2, CDV3, CEMIP2, CENPK, CEP128, CERKL, CERS6, CERT1, CHCHD5, CHD1, CHD8, CHI3L2, CHIC2, CHMP1B, CHMP2A, CHMP2B, CHMP3, CHMP5, CHP1, CHPT1, CHST11, CHSY1, CHTF8, CIAO2B, CIB1, CIRSR, CKAP2, CKLF, CLCC1, CLDND1, CLEC11A, CLEC2B, CLK1, CLN5, CLPP, CLTA, CLTB, CMC1, CMTM6, CMTM7, CNIH1, CNN2, CNOT6L, CNOT9, CNP, CNR2, CNTD1, COA1, COG2, COG3, COPA, COPB1, COPE, COPS2, COPS6, COPZ1, COQ10B, COTL1, COX14, COX6A1, COX7A2L, COX7B, COX8A, CPEB2, CPNE2, CPOX, CRABP2, CREBBP, CRELD2, CREM, CRLF1, CRTAM, CRTC3, CSGALNACT2, CSK, CSNK1D, CSNK1G3, CSNK2B, CSRNP1, CST7, CSTB, CTBS, CTDNEP1, CTDP1, CTLA4, CTPS1, CTR9, CTSC, CTSD, CTSS, CUL3, CUL5, CWC15, CWC22, CXCR3, CXCR4, CXCR6, CYB5B, CYCS, CYLD, CYTIP, DBI, DBNL, DCP1A, DCP2, DCTN1, DCTN6, DCUN1D1, DCUN1D5, DDA1, DDIT4, DDOST, DDRGK1, DDT, DDTL, DDX24, DDX27, DDX3Y, DDX6, DELE1, DENND1A, DERL1, DERL2, DERPC, DGUOK, DHX36, DIAPH1, DIPK1B, DIPK2A, DLD, DLEC1, DMTF1, DNAJA2, DNAJB1, DNAJB5, DNAJB6, DNAJC1, DNAJC15, DNAJC2, DNAJC7, DNAJC8, DNASE2, DNM2, DNPH1, DNTTIP2, DOCK2, DOK2, DPH1, DPM1, DPP7, DR1, DRAP1, DUSP10, DUSP11, DUSP16, DUSP2, DUSP4, DUSP5, DUSP6, DYNLL2, DYNLRB1, DYNLT1, DYNLT2B, DYRK1A, EAPP, EDEM1, EED, EFHD2, EGR1, EID1, EIF1B, EIF2A, EIF2B2, EIF4E, EIF4E2, EIF5, EIF6, ELF1, ELL2, ELMO1, ELOC, ELOVL5, EMB, EMC1, EMC3, EMC6, EMC7, EMD, EML4, ENC1, ENDOD1, ENY2, EOMES, EPC1, EPSTI1, ERH, ERP29, ERP44, ESRRA, ETF1, ETFRF1, ETHE1, EVI2B, EWSR1, EXOG, EXOSC1, EXOSC6, EXOSC9, EZH2, EZR, F2R, FAM107B, FAM131A, FAM133B, FAM177A1, FAM20A, FAM32A, FAM3C, FAM89A, FAM8A1, FAS, FBRS, FBXL18, FBXO32, FBXO7, FCMR, FDFT1, FERMT3, FGFBP2, FGFR1OP2, FHIP2A, FIBP, FIS1, FKBP1A, FKBP8, FLII, FLNB, FLT3LG, FMC1, FOSB, FOXN3, FRG1, FRS2, FSCN3, FTSJ3, FXR1, G3BP2, GABPA, GALM, GALNT1, GATA3, GATAD2A, GATD3, GBP2, GBP4, GCC1, GCC2, GCH1, GCNA, GDE1, GGA2, GGT1, GID8, GIMAP7, GIPC1, GLIPR1, GLRX, GLRX5, GNA12, GNA13, GNAI3, GNAQ, GNB1, GNB2, GNB4, GNG2, GNG5, GNPTAB, GOLGA7, GOLPH3, GON4L, GOSR1, GPBP1, GPBP1L1, GPCPD1, GPKOW, GPM6B, GPR183, GPRIN3, GPX1, GRB2, GRIPAP1, GRK2, GRK5, GSPT1, GSTP1, GTF2A2, GTF2B, GTF2F2, GTF3C1, GTF3C6, GTPBP8, GUK1, GYG1, GYPC, GZMA, GZMB, GZMH, GZMK, GZMM, H1-10, H1-2, H2AJ, H2AZ2, H3-3A, H4C3, HACD3, HACD4, HADHA, HAPSTR1, HARS1, HAUS1, HAVCR2, HAX1, HBS1L, HDAC1, HDAC4, HDDC2, HDIP1, HDLBP, HEBP2, HECTD1, HERPUD1, HIF1A, HIGD2A, HIKESHI, HINT2, HIPK1, HMGB2, HMGN2, HMGN3, HMGXB4, HMOX1, HMOX2, HNRNPA3, HNRNPD, HNRNPLL, HNRNPM, HNRNPR, HNRNPUL1, HOPX, HP1BP3, HPRT1, HSBP1, HSBP1L1, HSD17B10, HSP90B1, HSPA14, HSPH1, HTD2, HTT, IAH1, ICAM2, ICOS, IDH2, IDH3G, IDI1, IDS, IFI16, IFI27L2, IFI35, IFI6, IFIT2, IFNG, IFT20, IFT25, IGBP1, IGFBP6, IGFLR1, IKZF2, IKZF3, IL10, IL24, IL2RG, IL4R, IL6ST, IL7R, ILF2, ING3, INO80D, INPPL1, INSIG1, INTS6, IP6K2, IQGAP1, IQGAP2, IRAG2, IRAK4, IRF2BP2, IRF4, IRS2, ISCA1, ISCU, ISG15, ISY1, ITGA4, ITGAE, ITGAL, ITM2A, ITPA, JAGN1, JAK3, JARID2, JOSD1, JPT1, JTB, JUN, KANSL2, KCMF1, KCTD13, KCTD17, KDELR2, KDM1A, KDM5B, KGD4, KHDRBS1, KIAA0232, KIF5B, KLF4, KLHDC4, KLRB1, KLRG1, KLRK1, KRAS, KRR1, KRT10, KTN1, L3MBTL3, LAG3, LAMP2, LAMTOR1, LAMTOR2, LAMTOR4, LAMTOR5, LAPTM4A, LAT, LBH, LBHD1, LBR, LCMT1, LDHA, LDLRAP1, LEPROTL1, LGALS9, LIMS1, LITAF, LLPH, LMAN1, LMAN2, LMNA, LMOD3, LOC102724594, LPIN2, LPXN, LRBA, LRIG1, LRP10, LRPAP1, LRRC27, LRRC8C, LRRFIP2, LSM1, LSM10, LSM14A, LSM2, LTO1, LY6E, LYPLA1, LYST, LYZ, MAF, MAF1, MAGOH, MAGT1, MAK16, MAN1A2, MAN2A1, MAP1LC3A, MAP1LC3B, MAP2K2, MAP2K3, MAP3K14, MAP3K2, MAP3K8, MAP7D3, MAPK1IP1L, MAPKAPK2, MAPRE1, MAPRE2, MARK3, MATR3, MAX, MAZ, MBD2, MCL1, MCM5, MCM9, MCTP2, MDH2, MEA1, MED10, MED13, MED23, MEF2D, METRNL, MEX3C, MIB2, MIDN, MIF4GD, MKNK2, MLF2, MMACHC, MMADHC, MMP19, MNMIP1, MOB1A, MOB4, MON1B, MORC2, MORF4L1, MPC2, MPG, MPLKIP, MRFAP1, MRPL10, MRPL18, MRPL23, MRPL28, MRPL30, MRPL34, MRPL41, MRPL43, MRPL44, MRPL47, MRPL51, MRPL54, MRPS14, MRPS15, MRPS16, MRPS17, MRPS22, MRPS24, MRPS6, MRPS7, MRTFA, MSH3, MSL2, MSN, MSRA, MT1X, MT2A, MTDH, MTERF4, MTF2, MTFP1, MTM1, MTO1, MTPN, MTRF1L, MTSS1, MVD, MX1, MXD4, MYADM, MYB, MYBL1, MYDGF, MYL6B, MYLIP, MYNN, MYO19, N4BP2L1, NAA38, NAA50, NAB1, NAMPT, NAP1L1, NAP1L4, NAPG, NASP, NATD1, NBDY, NCAPG2, NCKAP1L, NCOA1, NCOA2, NCOR1, NDFIP2, NDUFA1, NDUFA10, NDUFA12, NDUFA13, NDUFA2, NDUFA7, NDUFA9, NDUFAB1, NDUFB10, NDUFB11, NDUFB2, NDUFB5, NDUFB7, NDUFB8, NDUFB9, NDUFC2, NDUFS3, NDUFS5, NDUFS6, NDUFS8, NDUFV2, NECAP2, NEDD8, NEK1, NELFCD, NFAT5, NFATC3, NFKB1, NFKBIA, NFKBIZ, NFRKB, NHERF1, NINJ2, NKG7, NME3, NMI, NMRK1, NOCT, NOL4L, NONO, NOP10, NOP58, NPRL3, NR1D2, NR4A1, NR4A3, NRBP1, NRDE2, NRIP1, NRIP3, NSD3, NSMCE2, NSMCE3, NTAN1, NUCB1, NUDC, NUDT1, NUDT13, NUDT2, NUDT21, NUDT3, NUDT5, NUP58, NUP98, NUTF2, OCIAD2, ODC1, OPTN, ORAI1, OSER1, OSTC, OSTF1, OTUB1, OVCA2, P2RY10, P2RY11, P2RY8, PABPN1, PACSIN1, PAFAH1B1, PAIP2, PAK2, PALS1, PANK2, PAPOLA, PAQR3, PARK7, PARP1, PARP4, PARPBP, PARVG, PBDC1, PBXIP1, PCF11, PCIF1, PCLAF, PCNP, PDCD1, PDCD6, PDCL, PDCL3, PDE3B, PDE4D, PDE6B, PDGFRB, PDIA6, PDXK, PEBP1, PELI1, PEX16, PEX39, PFDN1, PFDN2, PFDN4, PGK1, PGRMC2, PHF11, PHKB, PHTF2, PIH1D1, PIK3CA, PIK3R1, PIM2, PIM3, PIN1, PITPNC1, PJA2, PLAAT2, PLAAT3, PLAAT4, PLAC8, PLEKHA2, PLEKHB2, PLEKHJ1, PLEKHM2, PLIN2, PLPP2, PLPP5, PMAIP1, PMCH, PMF1, PNKP, POLB, POLD4, POLG2, POLR1A, POLR1D, POLR1H, POLR2A, POLR2G, POLR2J, POLR2K, POLR3E, POLR3G, POLR3GL, POMP, POP4, PPHLN1, PPIB, PPM1A, PPM1B, PPM1G, PPP1CA, PPP1CC, PPP1R12A, PPP1R15A, PPP1R18, PPP1R2, PPP1R7, PPP2CA, PPP2R2D, PPP3CA, PPP4C, PPP4R2, PPP6C, PPP6R2, PPT1, PRDM1, PRDM2, PRDM8, PRDX1, PRDX3, PRDX5, PRDX6, PRELID3B, PREX1, PRF1, PRKAR1A, PRKCB, PRKCQ, PRMT1, PRMT2, PRMT2IP, PRP4K, PRPF18, PRPF19, PRPF40A, PRPS1, PRR11, PRR29, PRXL2C, PSENEN, PSMA1, PSMA2, PSMA3, PSMA4, PSMA5, PSMA6, PSMB1, PSMB10, PSMB2, PSMB3, PSMB4, PSMB6, PSMB7, PSMB8, PSMC1, PSMC2, PSMC4, PSMC5, PSMD11, PSMD13, PSMD2, PSMD3, PSMD4, PSMD7, PSMD8, PSMD9, PSME2, PSMF1, PTAR1, PTCD1, PTEN, PTGER2, PTGER4, PTGES3, PTMS, PTP4A1, PTPMT1, PTPN12, PTPN2, PTPN22, PTPN6, PTPRJ, PTRH2, PTRHD1, PTTG1, PUF60, PUM1, PVRIG, PYCARD, QPRT, RAB11B, RAB14, RAB1A, RAB1B, RAB22A, RAB27A, RAB2A, RAB5A, RAB5C, RAB5IF, RAB7A, RAB9A, RABAC1, RABGAP1L, RAC1, RAD21, RAD23B, RAD9A, RALA, RALBP1, RALY, RAMACL, RANBP6, RAP1B, RAP2C, RAPGEF1, RAPGEF6, RASA1, RASA2, RASA3, RASAL3, RASGEF1B, RASGRP1, RBBP4, RBCK1, RBM3, RBM38, RBM7, RBM8A, RBMS2, RC3H2, RCC2, RCN2, RDH11, REEP5, REL, RELB, RER1, RESF1, RFC4, RGL4, RGS1, RGS10, RHBDD2, RHEB, RHOA, RHOC, RHOG, RICTOR, RIOK3, RIPK2, RIPOR2, RLF, RMP64, RNASEH2C, RNF114, RNF115, RNF139, RNF166, RNF167, RNF168, RNF19A, RNF220, RNF38, RNF7, RNPEPL1, RO60, RORA, RPA3, RPAIN, RPF1, RPN2, RPS19BP1, RPS27L, RRP1B, RSBN1, RSL24D1, RSRC2, RTF1, RTRAF, RUNX3, RUVBL1, RWDD1, RYBP, SAMSN1, SARNP, SART1, SART3, SAT1, SBDS, SCAMP2, SCAND1, SCP2, SDCBP, SDE2, SDF2, SDF2L1, SDHB, SDHC, SEC11C, SEC14L1, SEC61A2, SEC61G, SELENOF, SELENOK, SELENOT, SELENOW, SELL, SELPLG, SEM1, SEPHS1, SEPTIN12, SEPTIN9, SERBP1, SERINC1, SERINC3, SERPINB9, SERTAD2, SF3B1, SF3B2, SF3B5, SF3B6, SFPQ, SFSWAP, SFT2D2, SFXN1, SFXN5, SH2D1A, SH2D2A, SH3BGRL, SH3GLB1, SH3KBP1, SHISA5, SIAE, SIAH2, SIK3, SIMC1, SIPA1L1, SIRAL2, SIRPG, SIRT2, SIRT5, SIT1, SIVA1, SKAP1, SKIL, SLA2, SLAMF7, SLBP, SLC1A4, SLC25A11, SLC25A26, SLC25A46, SLC25A5, SLC29A4, SLC35E1, SLC3A2, SLC5A3, SLC66A2, SLC6A13, SLC7A5, SLU7, SLX1B, SMAD3, SMAD4, SMAD7, SMAP2, SMARCB1, SMARCC1, SMARCD1, SMARCE1, SMC3, SMC4, SMC6, SMG7, SMIM26, SMIM43, SMIM7, SNRNP200, SNRNP27, SNRPB, SNRPB2, SNRPC, SNRPD1, SNRPD3, SNRPF, SNRPG, SNRPN, SNX13, SNX18, SNX22, SNX3, SNX9, SOCS3, SOD1, SOD2, SORL1, SPAG7, SPAG9, SPATS2L, SPCS2, SPCS3, SPN, SPOCK2, SPPL2A, SPRY2, SPTBN1, SQOR, SRA1, SREK1, SRGN, SRI, SRP19, SRP54, SRPK2, SRRM1, SRRT, SRSF10, SRSF9, SS18L2, SSH2, SSNA1, SSR3, STAG3, STARD3NL, STAT3, STK16, STK17A, STK38L, STMN1, STMP1, STRAP, STX10, STX11, SUCLG1, SUCO, SUMO1, SUMO3, SURF4, SUV39H2, SYAP1, SYCE1L, SYF2, SYNC, SYNE3, SYTL3, SYVN1, SZRD1, TACC1, TACC3, TADA3, TAF10, TAF11, TAF9, TALDO1, TANK, TAP1, TAPT1, TAX1BP1, TBC1D15, TBC1D23, TBC1D31, TBCC, TBL1X, TBL1XR1, TCEA1, TCEA2, TCEAL8, TCEANC, TCF7, TCIRG1, TECR, TENM1, TENT5C, TERF1, TERF2IP, TEX264, TFG, TFPT, TGFBR2, TGIF1, TGIF2, THEM4, TIAM2, TIGAR, TIGIT, TIMD4, TIMM10B, TINF2, TIPARP, TIPRL, TLK1, TLN1, TM2D1, TMBIM6, TMCO1, TMED10, TMED4, TMED7, TMEM123, TMEM131L, TMEM14B, TMEM160, TMEM161B, TMEM167A, TMEM179B, TMEM219, TMEM223, TMEM238, TMEM242, TMEM248, TMEM256, TMEM50A, TMEM59, TMEM80, TMEM97, TMEM9B, TMF1, TMSB15B, TNFAIP3, TNFRSF14, TNFRSF1B, TNFRSF9, TNIP3, TNKS2, TNRC6A, TOX, TOX4, TP53INP1, TPGS1, TPI1, TPM4, TRA2A, TRA2B, TRABD, TRADD, TRAM1, TRAPPC1, TRAPPC10, TRAT1, TRIM59, TRIM6, TRIP12, TRMT2A, TRPC4AP, TRPT1, TSC22D1, TSG101, TSN, TSPO, TSPYL4, TSR3, TTC32, TTI2, TUBB, TUBD1, TUBGCP2, TUFM, TULP4, TUT4, TWF2, TXNDC11, TXNDC12, TXNDC17, TXNIP, TXNL1, TXNL4A, U2AF1, UBA6, UBALD2, UBE2A, UBE2B, UBE2E3, UBE2G1, UBE2I, UBE2J1, UBE2K, UBE2L6, UBE2M, UBE2N, UBE2O, UBE2Q1, UBE2R2, UBE2V1, UBE2V2, UBQLN1, UCP2, UFC1, UFD1, UFM1, UHMK1, UHRF2, UPK3BL1, UQCC1, UQCRFS1, URM1, USP15, USP16, USP22, USP24, USP36, USP42, USP48, USP7, USP8, UTP6, UTS2, VAMP5, VAPA, VCAM1, VCF1, VDAC2, VDAC3, VEZF1, VMP1, VPS13C, VPS37B, VTI1B, WASF2, WBP1, WBP11, WDR26, WDR33, WDR48, WDR54, WDR75, WDR83OS, WHRN, WIPF1, WIPF2, WIPI2, WNK1, WNT10A, WSB2, WTAP, XAF1, XRCC6, YARS1, YBX3, YIPF3, YIPF5, YOD1, YPEL3, YPEL5, YTHDC1, YTHDF2, YWHAE, YWHAH, ZBED4, ZBED6, ZBP1, ZBTB1, ZBTB32, ZBTB38, ZC3H11A, ZC3H15, ZC3H18, ZC3H7A, ZCRB1, ZFC3H1, ZFP36, ZFP91, ZFY, ZHX1, ZMAT2, ZNF101, ZNF106, ZNF160, ZNF280C, ZNF287, ZNF292, ZNF296, ZNF326, ZNF331, ZNF420, ZNF451, ZNF644, ZNF655, ZNF66, ZNF706, ZNF791, ZNF814, ZNF845, ZNF846, ZNHIT1, ZNHIT3
